Gene lists read by software from the paper's tables and supplementary files (Rummagene). Names were converted to human gene symbols, whatever the organism studied; row order is not kept.

Genes (1211): AARS1, ABCE1, ABCF1, ABHD10, ABHD14B, ACAA2, ACADVL, ACAT1, ACAT2, ACLY, ACO2, ACOT7, ACP1, ACSL3, ACTC1, ACTG1, ACTL6A, ACTN1, ACTN4, ACTR1A, ACTR1B, ACTR2, ACTR3, ADAR, ADH5, ADRM1, ADSL, ADSS2, AHCY, AHSA1, AIFM1, AIMP1, AIMP2, AK1, AK2, AKR1A1, AKR1B1, ALDH18A1, ALDH1B1, ALDH7A1, ALDH9A1, ALDOA, ALDOC, ALYREF, ANP32A, ANP32B, ANP32E, ANXA1, ANXA11, ANXA2, ANXA5, ANXA7, AP2A1, AP2A2, AP2B1, AP2M1, AP3B1, APEX1, API5, APMAP, APRT, ARCN1, ARF1, ARF4, ARF5, ARHGAP1, ARHGDIA, ARL1, ARL8B, ARPC1A, ARPC1B, ARPC2, ARPC3, ARPC4, ARPC5, ASNS, ASPH, ATAD3A, ATIC, ATOX1, ATP1A1, ATP1B1, ATP2A2, ATP5F1A, ATP5F1B, ATP5F1C, ATP5F1D, ATP5ME, ATP5MF, ATP5MG, ATP5MK, ATP5PB, ATP5PD, ATP5PF, ATP5PO, ATP6V1A, ATP6V1B2, ATXN10, ATXN2L, BAG6, BANF1, BASP1, BAX, BAZ1B, BCAP31, BCCIP, BCLAF1, BID, BOLA2B, BOP1, BRIX1, BSG, BTF3, BUB3, BUD31, BZW1, BZW2, C1QBP, CACYBP, CAD, CALM3, CALR, CALU, CAND1, CANX, CAP1, CAPN1, CAPNS1, CAPRIN1, CAPZA1, CAPZA2, CAPZB, CARHSP1, CARM1, CARS1, CAST, CBR1, CBX3, CBX5, CCAR2, CCDC124, CCDC47, CCT2, CCT3, CCT4, CCT5, CCT6A, CCT7, CCT8, CD59, CDC37, CDC42, CDC5L, CDK1, CDV3, CEBPZ, CELF1, CFL1, CFL2, CHCHD2, CHCHD3, CHD4, CHERP, CHORDC1, CHTOP, CKAP4, CLIC1, CLIC4, CLTA, CLTC, CMPK1, CNBP, CNDP2, CNN3, CNP, CNPY2, COASY, COMT, COPA, COPB1, COPB2, COPE, COPG1, COPS2, COPS3, COPS4, COPS5, COPS6, COPZ1, CORO1B, CORO1C, COX4I1, COX5A, COX5B, COX6B1, COX6C, COX7A2, COXFA4, CPNE1, CPNE3, CPSF6, CPSF7, CRIP2, CRKL, CS, CSDE1, CSE1L, CSNK2A1, CSNK2B, CSRP1, CSTB, CSTF2, CTBP2, CTNNA1, CTNNB1, CTNND1, CTPS1, CTSD, CTTN, CYB5A, CYB5B, CYB5R3, CYC1, CYCS, CYFIP1, CYRIB, DAP3, DARS1, DARS2, DAZAP1, DBI, DBN1, DBNL, DCTN2, DCTPP1, DDB1, DDOST, DDT, DDX1, DDX17, DDX18, DDX19A, DDX21, DDX24, DDX39A, DDX39B, DDX3X, DDX42, DDX46, DDX47, DDX5, DDX6, DEK, DENR, DHRS7, DHX15, DHX9, DIAPH1, DKC1, DLAT, DLD, DLST, DNAJA1, DNAJA2, DNAJB1, DNAJC7, DNAJC9, DNM1L, DNM2, DNMT1, DNPH1, DPM1, DPP3, DPY30, DPYSL2, DPYSL5, DRG1, DSTN, DTYMK, DUT, DYNC1H1, DYNC1I2, DYNC1LI1, DYNLL1, DYNLRB1, DYNLT1, EBNA1BP2, ECHS1, ECI1, EDC4, EEF1A1, EEF1A2, EEF1B2, EEF1D, EEF1E1, EEF1G, EEF2, EFTUD2, EHD1, EIF1, EIF1AX, EIF2A, EIF2AK2, EIF2B1, EIF2S1, EIF2S2, EIF2S3, EIF3A, EIF3B, EIF3C, EIF3D, EIF3E, EIF3F, EIF3G, EIF3H, EIF3I, EIF3J, EIF3K, EIF3L, EIF3M, EIF4A1, EIF4A3, EIF4B, EIF4E, EIF4G1, EIF4G2, EIF4H, EIF5, EIF5A, EIF5B, EIF6, ELAC2, ELAVL1, ELOB, ELOC, EMD, EMG1, ENAH, ENO1, EPHX1, EPRS1, ERH, ERO1A, ERP29, ERP44, ESD, ESYT1, ETF1, EWSR1, EZR, FABP5, FAF2, FAHD1, FAM50A, FARSA, FARSB, FASN, FAU, FBL, FDPS, FEN1, FERMT2, FH, FKBP1A, FKBP3, FKBP4, FLNA, FLNB, FNTA, FSCN1, FTSJ3, FUBP1, FUBP3, FUS, FXR1, G3BP1, G3BP2, G6PD, GALK1, GANAB, GAPDH, GAR1, GART, GCN1, GDI1, GDI2, GEMIN5, GET3, GFM1, GFPT1, GIGYF2, GLO1, GLOD4, GLS, GLUD1, GMFB, GMPS, GNAI1, GNAI3, GNAS, GNB2, GNG12, GNPDA1, GNPNAT1, GOLPH3, GOT1, GOT2, GPD2, GPI, GPS1, GRB2, GRHPR, GRPEL1, GRSF1, GSPT1, GSR, GSS, GSTK1, GSTO1, GSTP1, GTF2I, GTPBP4, H1-0, H1-10, H1-2, H2AC20, H2AC6, H2AX, H2AZ2, H2BC21, H3-3B, H4C6, HACD3, HADH, HADHA, HADHB, HARS1, HCFC1, HDAC2, HDGF, HDLBP, HEXB, HIBADH, HINT1, HINT2, HK1, HMGA1, HMGB1, HMGB2, HMGB3, HMGCS1, HMGN2, HNRNPA0, HNRNPA1, HNRNPA2B1, HNRNPA3, HNRNPAB, HNRNPC, HNRNPD, HNRNPDL, HNRNPF, HNRNPH1, HNRNPH2, HNRNPH3, HNRNPK, HNRNPL, HNRNPM, HNRNPR, HNRNPU, HNRNPUL1, HNRNPUL2, HPRT1, HSD17B10, HSD17B4, HSP90AA1, HSP90AB1, HSP90B1, HSPA1B, HSPA4, HSPA5, HSPA6, HSPA8, HSPA9, HSPB1, HSPBP1, HSPD1, HSPE1, HSPH1, HUWE1, HYOU1, IARS1, IARS2, IDH1, IDH2, IDH3A, IDH3B, IGF2BP3, ILF2, ILF3, IMMT, IMPA1, IMPDH2, INF2, IPO4, IPO5, IPO7, IPO9, IQGAP1, ITGB1, JPT1, KARS1, KHDRBS1, KHSRP, KIF5B, KLC1, KPNA2, KPNA4, KPNA6, KPNB1, KTN1, LAMP2, LAP3, LARP1, LARS1, LDHA, LDHB, LETM1, LIN7C, LMAN1, LMAN2, LMNA, LMNB1, LMNB2, LONP1, LRPPRC, LRRC47, LRRC59, LSM2, LSM7, LSM8, LTA4H, LUC7L2, LUC7L3, LYPLA1, MACROH2A1, MAGOHB, MANF, MAP1B, MAP2K1, MAP4, MAPK1, MAPRE1, MARCKS, MAT2A, MATR3, MCCC2, MCM2, MCM3, MCM4, MCM5, MCM6, MCM7, MCTS1, MDH1, MDH2, ME2, METAP2, MGST1, MGST3, MIF, MLEC, MRPL12, MRPL19, MRPL22, MRPL44, MRPL45, MRPL49, MRPL53, MRPS22, MRPS23, MRPS34, MRPS7, MRPS9, MRTO4, MSH2, MSH6, MSN, MT-CO2, MTCH2, MTDH, MTHFD1, MTPN, MTREX, MTX2, MYBBP1A, MYDGF, MYG1, MYH10, MYH9, MYL12A, MYL6, MYL6B, MYO1C, NAA15, NACA, NAMPT, NANS, NAP1L1, NAP1L4, NAPA, NARS1, NASP, NAT10, NAXE, NCAPD2, NCBP1, NCKAP1, NDUFA10, NDUFA11, NDUFA13, NDUFA8, NDUFAB1, NDUFB10, NDUFB4, NDUFS1, NDUFS2, NDUFS3, NDUFS5, NDUFS6, NDUFS8, NDUFV1, NDUFV2, NEDD8, NIFK, NIPSNAP1, NME1, NME1-NME2, NMT1, NOC2L, NOL6, NOLC1, NOMO3, NONO, NOP2, NOP56, NOP58, NPC2, NPEPPS, NPLOC4, NPM1, NSF, NSFL1C, NSUN2, NTMT1, NUCB1, NUCLEOLIN, NUDC, NUDT21, NUDT5, NUP155, NUP205, NUP62, NUP85, NUP93, NUTF2, OAT, OCIAD1, OCIAD2, OGDH, OLA1, OTUB1, P4HB, PA2G4, PABPC1, PABPC4, PABPN1, PACSIN2, PAFAH1B1, PAFAH1B2, PAFAH1B3, PAICS, PAK2, PARK7, PARP1, PCBP1, PCBP2, PCMT1, PCNA, PCNP, PDAP1, PDCD5, PDCD6, PDCD6IP, PDHA1, PDHB, PDIA3, PDIA4, PDIA6, PDLIM1, PDLIM5, PDXK, PEBP1, PELP1, PES1, PFDN2, PFDN5, PFDN6, PFKL, PFKM, PFKP, PFN1, PFN2, PGAM1, PGAM5, PGD, PGK1, PGLS, PGRMC1, PGRMC2, PHB1, PHB2, PHF5A, PHGDH, PHPT1, PIN1, PITPNB, PKM, PLCH1, PNN, PNP, PNPT1, POFUT1, POLDIP2, POLR2B, POR, PPA1, PPA2, PPIA, PPIB, PPM1G, PPP1CA, PPP1CB, PPP1CC, PPP1R14B, PPP2CA, PPP2R1A, PPP2R2A, PPP2R5D, PPP6C, PRDX1, PRDX3, PRDX4, PRDX5, PRDX6, PREP, PRKAR1A, PRKAR2A, PRKCSH, PRKDC, PRMT1, PRMT5, PRPF19, PRPF31, PRPF4, PRPF40A, PRPF6, PRPF8, PRPS1, PRPS2, PSAP, PSAT1, PSIP1, PSMA1, PSMA2, PSMA3, PSMA4, PSMA5, PSMA6, PSMA7, PSMB1, PSMB2, PSMB3, PSMB4, PSMB5, PSMB6, PSMB7, PSMC1, PSMC2, PSMC3, PSMC4, PSMC5, PSMC6, PSMD1, PSMD11, PSMD12, PSMD13, PSMD14, PSMD2, PSMD3, PSMD4, PSMD5, PSMD6, PSMD7, PSMD8, PSME1, PSME2, PSME3, PSPC1, PTBP1, PTGES3, PTMA, PTMS, PTRH2, PUF60, PUM3, PUS7, PWP2, PYCR1, PYGB, RAB10, RAB11B, RAB14, RAB1B, RAB21, RAB2A, RAB5C, RAB6A, RAB7A, RAC1, RACK1, RAD23B, RAE1, RALY, RAN, RANBP1, RANBP2, RANGAP1, RAP1B, RARS1, RBBP4, RBBP7, RBM12, RBM14, RBM25, RBM28, RBM3, RBM39, RBM4, RBM8A, RBMX, RCC1, RCC2, RCN1, RDX, RECQL, RFC4, RHOA, RNH1, RNPEP, RNPS1, RO60, RPA1, RPA2, RPA3, RPF2, RPL10, RPL10A, RPL11, RPL12, RPL13, RPL13A, RPL14, RPL15, RPL17, RPL18, RPL18A, RPL19, RPL21, RPL22, RPL23, RPL23A, RPL24, RPL26, RPL27, RPL27A, RPL28, RPL29, RPL3, RPL30, RPL31, RPL32, RPL34, RPL35, RPL35A, RPL36, RPL36AL, RPL37A, RPL38, RPL4, RPL5, RPL6, RPL7, RPL7A, RPL7L1, RPL8, RPL9, RPLP0, RPLP1, RPLP2, RPN1, RPN2, RPS10, RPS11, RPS12, RPS13, RPS14, RPS15, RPS15A, RPS16, RPS17, RPS18, RPS19, RPS2, RPS20, RPS21, RPS23, RPS24, RPS25, RPS26, RPS27, RPS27A, RPS28, RPS3, RPS3A, RPS4X, RPS5, RPS6, RPS7, RPS8, RPS9, RPSA, RRP9, RSL1D1, RTCB, RTN4, RTRAF, RUVBL1, RUVBL2, SAE1, SAFB, SAMM50, SAR1A, SARNP, SBDS, SCAMP3, SCP2, SCRN1, SDHA, SDHB, SEC13, SEC22B, SEC23A, SEC23B, SEC31A, SEC61B, SERBP1, SERPINH1, SET, SF1, SF3A1, SF3A2, SF3A3, SF3B1, SF3B2, SF3B3, SF3B4, SF3B5, SF3B6, SFPQ, SFXN1, SGTA, SHMT2, SKIC8, SKP1, SLC1A5, SLC25A1, SLC25A10, SLC25A11, SLC25A13, SLC25A3, SLC25A5, SLC25A6, SLC3A2, SLIRP, SMARCA5, SMARCC2, SMC1A, SMC2, SMC3, SMC4, SMS, SMU1, SND1, SNRNP200, SNRNP40, SNRNP70, SNRPA, SNRPA1, SNRPB2, SNRPC, SNRPD1, SNRPD2, SNRPD3, SNRPE, SNRPF, SNRPG, SNRPN, SNU13, SNW1, SNX5, SOD1, SORD, SPAG9, SPTAN1, SPTBN1, SRI, SRM, SRP14, SRP54, SRP68, SRP72, SRP9, SRRM1, SRRM2, SRRT, SRSF1, SRSF11, SRSF2, SRSF3, SRSF5, SRSF6, SRSF7, SRSF9, SSB, SSBP1, SSR1, SSR4, SSRP1, ST13, STAM, STAU1, STIP1, STMN1, STOML2, STRAP, STT3A, STT3B, SUB1, SUCLG1, SUCLG2, SUGT1, SUMO2, SUPT16H, SYNCRIP, TACO1, TAF15, TAGLN2, TALDO1, TARDBP, TARS1, TBCA, TBCB, TBL3, TCEA1, TCERG1, TCOF1, TCP1, TECR, TFAM, TFRC, THOP1, THRAP3, TIAL1, TIMM13, TIMM44, TIMM9, TKT, TLN1, TMCO1, TMED10, TMED2, TMED7, TMED9, TMEM109, TMOD3, TMPO, TMSB10, TMSB4X, TMX1, TNPO1, TOMM20, TOMM22, TOMM40, TOMM70, TOP1, TOP2A, TOP2B, TOR1AIP1, TPD52, TPD52L2, TPI1, TPM3, TPM4, TPP1, TPR, TPT1, TRA2B, TRAP1, TRIM25, TRIM28, TRIP13, TRMT10C, TRMT112, TSFM, TSN, TSR1, TTLL12, TUBA1A, TUBA1B, TUBA4A, TUBB, TUBB2B, TUBB3, TUBB4B, TUBB8, TUBG1, TUFM, TXN, TXNDC12, TXNDC17, TXNDC5, TXNL1, TXNRD1, U2AF1, U2AF2, U2SURP, UBA1, UBA2, UBA3, UBA6, UBAP2L, UBE2D2, UBE2I, UBE2L3, UBE2M, UBE2N, UBE2O, UBE2V1, UBQLN1, UBTF, UBXN4, UCHL5, UFD1, UGGT1, UGP2, UMPS, UPF1, UQCRB, UQCRC1, UQCRC2, UQCRFS1, UQCRH, USO1, USP10, USP14, USP5, USP7, UTS2, VAPA, VARS1, VASP, VAT1, VBP1, VCL, VCP, VDAC1, VDAC2, VDAC3, VPS29, VPS35, VTA1, WARS1, WDR1, WDR12, WDR36, WDR77, XPO1, XPO5, XRCC5, XRCC6, XRN2, YARS1, YBX1, YTHDF3, YWHAB, YWHAE, YWHAG, YWHAH, YWHAQ, YWHAZ, ZNF207
Column: peerj-08-8779-s001.xlsx-Table_S2-Unnamed_1
Caption: as 2,429 and 2,845 proteins from H446 and H69 cells, respectively (Fig. 1B and **Table S1**)  Supplementary Tables(S1) All proteins identified from four different NSCLC or SCLC cell lines. (S2) Quantitative proteins among four different cell lines with at least five PSMs. (S3) Differentially expressed proteins in small-cell lung cancer (SCLC) cell lines comparing with non-small-cell lung cancer cell lines (NSCLC). (S4) Fourteen differetially expressed proteins that positively correlated with their mRNA  Click here for additional data file

Genes (146): ABCF1, ACAA2, ACAT2, ACTC1, ACTL6A, AKR1B1, ANP32E, ANXA1, ANXA2, APRT, ATAD3A, ATP1B1, ATP5F1A, ATP5F1B, ATP5F1C, ATP5MG, ATP5PD, ATP5PF, ATP5PO, ATP6V1A, ATP6V1B2, CARHSP1, CDC5L, CHD4, CHTOP, CKAP4, CLIC4, COPS5, COX7A2, CPSF6, CPSF7, CRIP2, CSRP1, DBN1, DEK, DLAT, DLST, DNMT1, DPYSL5, ERP29, FEN1, FH, FLNA, FLNB, G6PD, GANAB, GEMIN5, GPD2, GSTO1, H1-10, H2AC20, H2AC6, H2AZ2, H3-3B, H4C6, HADH, HCFC1, HINT2, HMGB2, HMGN2, HNRNPA2B1, HNRNPD, HNRNPH1, HNRNPL, HNRNPR, HSD17B10, HSD17B4, HSP90B1, HSPB1, HSPBP1, HYOU1, IDH2, ILF3, IMPA1, INF2, KHDRBS1, KHSRP, KLC1, KTN1, LDHA, LMAN1, LMNB1, LONP1, MACROH2A1, MANF, ME2, MRPL44, MTDH, MYDGF, MYH10, NDUFB4, NDUFS6, NDUFV2, NONO, NSF, NUP155, OGDH, PARP1, PDIA3, PDLIM1, PFKM, PGAM5, PHGDH, POFUT1, PPA2, PPP1CC, PREP, PRKCSH, PRPF6, PSIP1, PYCR1, RPA3, RPN1, SAFB, SARNP, SCP2, SCRN1, SERPINH1, SMARCC2, SMC1A, SMC3, SRP9, SRRM1, SRSF11, SRSF3, SRSF9, SSRP1, STMN1, TCERG1, TECR, TKT, TMSB10, TOP2B, TOR1AIP1, TPR, TRA2B, TUBA1A, TUBB, TUBB2B, TUFM, TXN, TXNDC17, UGGT1, UPF1, USO1, VCL
Column: peerj-08-8779-s001.xlsx-Table_S3-Unnamed_1

Genes (14): ACAT2, AKR1B1, ANP32E, ANXA1, ANXA2, APRT, DPYSL5, FLNB, HNRNPA2B1, ME2, PSIP1, TCERG1, TUBA1A, TXNDC17
Column: peerj-08-8779-s001.xlsx-Table_S4-Unnamed_1

Paper: PMC7183755
